Paper: PMC8792531 (part 1 of 3)
Gene lists read by software from the paper's tables and supplementary files (Rummagene). Names were converted to human gene symbols, whatever the organism studied; row order is not kept.

Column: 13073_2022_1013_MOESM9_ESM.xlsx-2_HEK293_SARS_Study_1_summary-HEK293_SARS_Study_1_summary; 13073_2022_1013_MOESM9_ESM.xlsx-13_HEK_SARS_vs_OC43-HEK293_SARS_Study_1_summary; 13073_2022_1013_MOESM9_ESM.xlsx-15_VERO_SARS_vs_HEK_SARS-HEK293_SARS_Study_1_summary; 13073_2022_1013_MOESM9_ESM.xlsx-16_Compare_all_Grodzki_Studies-HEK293; 13073_2022_1013_MOESM6_ESM.xlsx-17_HEK_SARS_Study_1_Grouped-HEK293_SARS_Study_1_summary
Caption: completion of our studies, similar SARS-CoV-2 screens in human Huh-7.5 [11, 12, 15] and A54**9**  Additional file 9. Summaries of HEK293T-Ace2 and VERO E6 screens with SARS-CoV-2 and OC43
Genes (51): ALG5, ALG9, ARVCF, BAX, CCDC28A, CCM2, CCZ1, CDH2, DAZ3, DECR1, DISP2, DNAH2, DNM2, EDC4, EPN1, ERGIC3, ERICH6B, FBXW10, GUCY2D, HAPSTR1, IGSF11, INTS12, INTS6, ITFG2, KBTBD6, LYSET, MPLKIP, MYH13, NAGPA, PDIA6, PKHD1L1, RFX7, RFXAP, RMC1, RNF7, SARNP, SCAF4, SEC63, SLC30A1, SLC33A1, SMCHD1, TBC1D7, THAP7, TLNRD1, TMEM11, TMEM39A, TP53, URAD, VAC14, WDR35, XRN1

Column: 13073_2022_1013_MOESM9_ESM.xlsx-3_Grodzki_HEK_SARS_Study_2-Grodzki_et_al_HEK_SARS_Study_2; 13073_2022_1013_MOESM9_ESM.xlsx-13_HEK_SARS_vs_OC43-Grodzki_HEK_SARS_Study_2; 13073_2022_1013_MOESM9_ESM.xlsx-15_VERO_SARS_vs_HEK_SARS-Grodzki_et_al_HEK_SARS_Study_2; 13073_2022_1013_MOESM9_ESM.xlsx-16_Compare_all_Grodzki_Studies-Unnamed_7; 13073_2022_1013_MOESM7_ESM.xlsx-6_Resistance_Comparison-Unnamed_0; and 5 more
Caption: completion of our studies, similar SARS-CoV-2 screens in human Huh-7.5 [11, 12, 15] and A54**9**  Additional file 9. Summaries of HEK293T-Ace2 and VERO E6 screens with SARS-CoV-2 and OC43
Genes (27): ACE2, CCZ1, CCZ1B, CDH2, CLTC, CTBP2, CTSL, F8A1, GDI2, GNPTAB, GNPTG, LUC7L2, LYSET, MTMR9, PEX10, PTCH1, RAB7A, RMC1, RNH1, SELENOI, SLC12A9, SLC39A1, SNX27, STRADA, VPS35, WDR81, WDR91

Column: 13073_2022_1013_MOESM9_ESM.xlsx-4_HumanGenomewide_SARS_FDR_0_25-Unnamed_0; 13073_2022_1013_MOESM10_ESM.xlsx-23_2_or_more_sorted-Unnamed_0
Caption: completion of our studies, similar SARS-CoV-2 screens in human Huh-7.5 [11, 12, 15] and A54**9**  Additional file 9. Summaries of HEK293T-Ace2 and VERO E6 screens with SARS-CoV-2 and OC43
Genes (36): ACE2, ALG5, ARVCF, ATP6V1A, ATP6V1E1, ATP6V1G1, B3GAT3, CCZ1B, CNOT4, CTSL, DNM2, EXOC2, EXT1, EXTL3, GDI2, ID1, LUC7L2, LYSET, MBTPS2, NAGPA, NPC1, PIK3C3, RAB7A, RNH1, SCAF4, SCAP, SELENOI, SLC30A1, SLC33A1, SNX27, TMEM106B, TMEM41B, VAC14, VPS35, WDR81, WDR91

Column: 13073_2022_1013_MOESM9_ESM.xlsx-5_Grodzki_HEK_SARS_unique-Common; 13073_2022_1013_MOESM10_ESM.xlsx-20_Comparison_of_all-Common
Caption: completion of our studies, similar SARS-CoV-2 screens in human Huh-7.5 [11, 12, 15] and A54**9**  Additional file 9. Summaries of HEK293T-Ace2 and VERO E6 screens with SARS-CoV-2 and OC43
Genes (21): ACE2, ALG5, ARVCF, CCZ1B, CTSL, DNM2, GDI2, LUC7L2, LYSET, RAB7A, RNH1, SCAF4, SELENOI, SLC30A1, SLC33A1, SNX27, TMEM41B, VAC14, VPS35, WDR81, WDR91

Column: 13073_2022_1013_MOESM9_ESM.xlsx-5_Grodzki_HEK_SARS_unique-HEK293_SARS_Unique
Caption: completion of our studies, similar SARS-CoV-2 screens in human Huh-7.5 [11, 12, 15] and A54**9**  Additional file 9. Summaries of HEK293T-Ace2 and VERO E6 screens with SARS-CoV-2 and OC43
Genes (52): ALG9, BAX, CCDC28A, CCM2, CCZ1, CDH2, CLTC, CTBP2, DAZ3, DECR1, DISP2, DNAH2, EDC4, EPN1, ERGIC3, ERICH6B, F8A1, FBXW10, GNPTAB, GNPTG, GUCY2D, HAPSTR1, IGSF11, INTS12, INTS6, ITFG2, KBTBD6, MPLKIP, MTMR9, MYH13, PDIA6, PEX10, PKHD1L1, PTCH1, RFX7, RFXAP, RMC1, RNF7, SARNP, SEC63, SLC12A9, SLC39A1, SMCHD1, STRADA, TBC1D7, THAP7, TLNRD1, TMEM39A, TP53, URAD, WDR35, XRN1

Column: 13073_2022_1013_MOESM9_ESM.xlsx-6_VERO_SARS_Grodzki-Unnamed_0; 13073_2022_1013_MOESM9_ESM.xlsx-14_VERO_SARS_vs_VERO_OC43-VERO_SARS_Grodzki_et_al; 13073_2022_1013_MOESM9_ESM.xlsx-15_VERO_SARS_vs_HEK_SARS-VERO_SARS_Grodzki_et_al; 13073_2022_1013_MOESM9_ESM.xlsx-16_Compare_all_Grodzki_Studies-VERO_E6; 13073_2022_1013_MOESM4_ESM.xlsx-4_Grodzki_et_al_SORTED-Unnamed_0
Caption: completion of our studies, similar SARS-CoV-2 screens in human Huh-7.5 [11, 12, 15] and A54**9**  Additional file 9. Summaries of HEK293T-Ace2 and VERO E6 screens with SARS-CoV-2 and OC43
Genes (20): A4GALT, ACE2, AMOTL2, C3orf80, CDK4, CDKN1A, CLMB, COL17A1, DPF2, DYRK1A, GPATCH8, HRK, PA2G4, PIP4P1, PLN, PTX3, RAD54L2, SLC35B2, SMARCA4, TP53

Column: 13073_2022_1013_MOESM9_ESM.xlsx-6_VERO_SARS_Grodzki-VERO_SARS-CoV-2; 13073_2022_1013_MOESM9_ESM.xlsx-14_VERO_SARS_vs_VERO_OC43-Unnamed_1; 13073_2022_1013_MOESM9_ESM.xlsx-15_VERO_SARS_vs_HEK_SARS-Unnamed_1; 13073_2022_1013_MOESM9_ESM.xlsx-16_Compare_all_Grodzki_Studies-Unnamed_28; 13073_2022_1013_MOESM4_ESM.xlsx-3_Grodzki_FDR_0_25_Resistant-Grodzki_et_al_Analysis_-_R1_merged_IDs; and 3 more
Caption: completion of our studies, similar SARS-CoV-2 screens in human Huh-7.5 [11, 12, 15] and A54**9**  Additional file 9. Summaries of HEK293T-Ace2 and VERO E6 screens with SARS-CoV-2 and OC43
Genes (18): A4GALT, ACE2, AMOTL2, C3orf80, CDK4, CDKN1A, CLMB, COL17A1, DPF2, DYRK1A, GPATCH8, HRK, PA2G4, PLN, PTX3, RAD54L2, SLC35B2, TP53

Column: 13073_2022_1013_MOESM9_ESM.xlsx-7_VERO_WEI_Compare-Unnamed_0; 13073_2022_1013_MOESM4_ESM.xlsx-24Grodzki_and_Wei_Common_Resist-Vero_study_Grodzki_et_al; 13073_2022_1013_MOESM4_ESM.xlsx-25Grodzki_Wei_Summary-Unnamed_0
Caption: completion of our studies, similar SARS-CoV-2 screens in human Huh-7.5 [11, 12, 15] and A54**9**  Additional file 9. Summaries of HEK293T-Ace2 and VERO E6 screens with SARS-CoV-2 and OC43
Genes (5): ACE2, DPF2, DYRK1A, RAD54L2, TP53

Column: 13073_2022_1013_MOESM9_ESM.xlsx-8_Grodzki_Wei_VERO_SARS_Sorted-Unnamed_0
Caption: completion of our studies, similar SARS-CoV-2 screens in human Huh-7.5 [11, 12, 15] and A54**9**  Additional file 9. Summaries of HEK293T-Ace2 and VERO E6 screens with SARS-CoV-2 and OC43
Genes (19): A4GALT, ACE2, AMOTL2, C3orf80, CDK4, CDKN1A, CLMB, COL17A1, DPF2, DYRK1A, GPATCH8, HRK, PA2G4, PIP4P1, PLN, PTX3, RAD54L2, SLC35B2, TP53

Column: 13073_2022_1013_MOESM9_ESM.xlsx-9_Grodzki_VERO_unique-Grodzki_VERO_Unique; 13073_2022_1013_MOESM4_ESM.xlsx-23WeivsGrodzki_Compar_Resistant-Grodzki_Unique
Caption: completion of our studies, similar SARS-CoV-2 screens in human Huh-7.5 [11, 12, 15] and A54**9**  Additional file 9. Summaries of HEK293T-Ace2 and VERO E6 screens with SARS-CoV-2 and OC43
Genes (13): A4GALT, AMOTL2, C3orf80, CDK4, CDKN1A, CLMB, COL17A1, GPATCH8, HRK, PA2G4, PLN, PTX3, SLC35B2

Column: 13073_2022_1013_MOESM9_ESM.xlsx-11_OC43_HEK293_2of3-OC43_HEK293_2of3; 13073_2022_1013_MOESM9_ESM.xlsx-12_OC43_HEK_vs_OC43_VERO-OC43_HEK293_2of3; 13073_2022_1013_MOESM9_ESM.xlsx-13_HEK_SARS_vs_OC43-OC43_HEK293_2of3; 13073_2022_1013_MOESM9_ESM.xlsx-16_Compare_all_Grodzki_Studies-Unnamed_18; 13073_2022_1013_MOESM8_ESM.xlsx-5_OC43_comparisons-two_out_of_3; and 2 more
Caption: completion of our studies, similar SARS-CoV-2 screens in human Huh-7.5 [11, 12, 15] and A54**9**  Additional file 9. Summaries of HEK293T-Ace2 and VERO E6 screens with SARS-CoV-2 and OC43
Genes (75): ABCB6, ADNP, ANO9, ARID1A, BTNL9, C1GALT1, C5AR2, CAMLG, CASD1, CCZ1, CCZ1B, CLMB, COMMD4, CRACR2B, DNAH9, DOCK5, DOK2, EXT2, FOXL2, GABPB1, GET1, GET3, GET4, IFITM1, IFITM2, IFITM3, INPP5K, IRF7, ITGB8, KMT2D, KRTAP5-7, LTBP4, MAST4, MDH1, NXPE3, OR52B2, PANO1, PERM1, PHRF1, PTAR1, RAB7A, RASSF7, RMC1, SCARA5, SCGB1C2, SEC61B, SIGIRR, SLC35A1, SLC35B2, SLC35D1, SLC39A9, SLC4A11, SMARCA4, SMARCB1, SMARCC1, SPHK1, SUCO, TAPT1, TM9SF3, TMED10, TMED2, TMEM41B, TRAF3IP2, TXN, TXNRD1, VAC14, VEZF1, VMP1, VPS11, VPS16, VPS18, VPS29, WDR81, WDR91, YBX3

Column: 13073_2022_1013_MOESM9_ESM.xlsx-13_HEK_SARS_vs_OC43-SARS_HEK_Non_Redundant; 13073_2022_1013_MOESM9_ESM.xlsx-15_VERO_SARS_vs_HEK_SARS-Unnamed_31
Caption: completion of our studies, similar SARS-CoV-2 screens in human Huh-7.5 [11, 12, 15] and A54**9**  Additional file 9. Summaries of HEK293T-Ace2 and VERO E6 screens with SARS-CoV-2 and OC43
Genes (74): ACE2, ALG5, ALG9, ARVCF, BAX, CCDC28A, CCM2, CCZ1, CCZ1B, CDH2, CLTC, CTBP2, CTSL, DAZ3, DECR1, DISP2, DNAH2, DNM2, EDC4, EPN1, ERGIC3, ERICH6B, F8A1, FBXW10, GDI2, GNPTAB, GNPTG, GUCY2D, HAPSTR1, IGSF11, INTS12, INTS6, ITFG2, KBTBD6, LUC7L2, LYSET, MPLKIP, MTMR9, MYH13, NAGPA, PDIA6, PEX10, PKHD1L1, PTCH1, RAB7A, RFX7, RFXAP, RMC1, RNF7, RNH1, SARNP, SCAF4, SEC63, SELENOI, SLC12A9, SLC30A1, SLC33A1, SLC39A1, SMCHD1, SNX27, STRADA, TBC1D7, THAP7, TLNRD1, TMEM11, TMEM39A, TP53, URAD, VAC14, VPS35, WDR35, WDR81, WDR91, XRN1

Column: 13073_2022_1013_MOESM9_ESM.xlsx-13_HEK_SARS_vs_OC43-SARS_OC43_common
Caption: completion of our studies, similar SARS-CoV-2 screens in human Huh-7.5 [11, 12, 15] and A54**9**  Additional file 9. Summaries of HEK293T-Ace2 and VERO E6 screens with SARS-CoV-2 and OC43
Genes (7): CCZ1, CCZ1B, RAB7A, RMC1, VAC14, WDR81, WDR91

Column: 13073_2022_1013_MOESM9_ESM.xlsx-14_VERO_SARS_vs_VERO_OC43-Unnamed_20
Caption: completion of our studies, similar SARS-CoV-2 screens in human Huh-7.5 [11, 12, 15] and A54**9**  Additional file 9. Summaries of HEK293T-Ace2 and VERO E6 screens with SARS-CoV-2 and OC43
Genes (6): C3orf80, CDK4, CLMB, PLN, RAB25, SLC35B2

Column: 13073_2022_1013_MOESM9_ESM.xlsx-16_Compare_all_Grodzki_Studies-SARS_either_VERO_or_HEK293; 13073_2022_1013_MOESM9_ESM.xlsx-17_Combined_Set_of_Genes-Our_studies_SARS_either_VERO_or_HEK293
Caption: completion of our studies, similar SARS-CoV-2 screens in human Huh-7.5 [11, 12, 15] and A54**9**  Additional file 9. Summaries of HEK293T-Ace2 and VERO E6 screens with SARS-CoV-2 and OC43
Genes (92): A4GALT, ACE2, ALG5, ALG9, AMOTL2, ARVCF, BAX, C3orf80, CCDC28A, CCM2, CCZ1, CCZ1B, CDH2, CDK4, CDKN1A, CLMB, CLTC, COL17A1, CTBP2, CTSL, DAZ3, DECR1, DISP2, DNAH2, DNM2, DPF2, DYRK1A, EDC4, EPN1, ERGIC3, ERICH6B, F8A1, FBXW10, GDI2, GNPTAB, GNPTG, GPATCH8, GUCY2D, HAPSTR1, HRK, IGSF11, INTS12, INTS6, ITFG2, KBTBD6, LUC7L2, LYSET, MPLKIP, MTMR9, MYH13, NAGPA, PA2G4, PDIA6, PEX10, PIP4P1, PKHD1L1, PLN, PTCH1, PTX3, RAB7A, RAD54L2, RFX7, RFXAP, RMC1, RNF7, RNH1, SARNP, SCAF4, SEC63, SELENOI, SLC12A9, SLC30A1, SLC33A1, SLC35B2, SLC39A1, SMARCA4, SMCHD1, SNX27, STRADA, TBC1D7, THAP7, TLNRD1, TMEM11, TMEM39A, TP53, URAD, VAC14, VPS35, WDR35, WDR81, WDR91, XRN1

Column: 13073_2022_1013_MOESM9_ESM.xlsx-16_Compare_all_Grodzki_Studies-OC43_VERO_or_HEK293
Caption: completion of our studies, similar SARS-CoV-2 screens in human Huh-7.5 [11, 12, 15] and A54**9**  Additional file 9. Summaries of HEK293T-Ace2 and VERO E6 screens with SARS-CoV-2 and OC43
Genes (83): ABCB6, ADNP, ANO9, ARID1A, B4GALT7, BTNL9, C1GALT1, C3orf80, C5AR2, CAMLG, CASD1, CCZ1, CCZ1B, CDK4, CLMB, COMMD4, CRACR2B, DNAH9, DOCK5, DOK2, EXT1, EXT2, FOXL2, GABPB1, GET1, GET3, GET4, IFITM1, IFITM2, IFITM3, INPP5K, IRF7, ITGB8, KMT2D, KRTAP5-7, LTBP4, MAST4, MDH1, NXPE3, OR52B2, PANO1, PERM1, PHRF1, PLN, PTAR1, PTH2, RAB25, RAB7A, RASSF7, RMC1, SCARA5, SCGB1C2, SEC61B, SIGIRR, SLC35A1, SLC35B2, SLC35D1, SLC39A9, SLC4A11, SMARCA4, SMARCB1, SMARCC1, SPHK1, SUCO, SYS1, TAPT1, TM9SF3, TMED10, TMED2, TMEM41B, TRAF3IP2, TXN, TXNRD1, VAC14, VEZF1, VMP1, VPS11, VPS16, VPS18, VPS29, WDR81, WDR91, YBX3

Column: 13073_2022_1013_MOESM9_ESM.xlsx-17_Combined_Set_of_Genes-Published_SARS_2_or_more_studies
Caption: completion of our studies, similar SARS-CoV-2 screens in human Huh-7.5 [11, 12, 15] and A54**9**  Additional file 9. Summaries of HEK293T-Ace2 and VERO E6 screens with SARS-CoV-2 and OC43
Genes (35): ACE2, ALG5, ARVCF, ATP6V1A, ATP6V1E1, ATP6V1G1, B3GAT3, CCZ1B, CNOT4, CTSL, DNM2, EXOC2, EXT1, EXTL3, GDI2, LUC7L2, LYSET, MBTPS2, NAGPA, NPC1, PIK3C3, RAB7A, RNH1, SCAF4, SCAP, SELENOI, SLC30A1, SLC33A1, SNX27, TMEM106B, TMEM41B, VAC14, VPS35, WDR81, WDR91

Column: 13073_2022_1013_MOESM9_ESM.xlsx-17_Combined_Set_of_Genes-Combined_our_study-Published_SARS
Caption: completion of our studies, similar SARS-CoV-2 screens in human Huh-7.5 [11, 12, 15] and A54**9**  Additional file 9. Summaries of HEK293T-Ace2 and VERO E6 screens with SARS-CoV-2 and OC43
Genes (109): A4GALT, ACE2, ALG5, ALG9, AMOTL2, ARVCF, ATP6V1A, ATP6V1E1, ATP6V1G1, B3GAT3, BAX, C3orf80, CCDC28A, CCM2, CCZ1, CCZ1B, CDH2, CDK4, CDKN1A, CLMB, CLTC, CNOT4, COL17A1, CTBP2, CTSL, DAZ3, DECR1, DISP2, DNAH2, DNM2, DPF2, DYRK1A, EDC4, EPN1, ERGIC3, ERICH6B, EXOC2, EXT1, EXTL3, F8A1, FBXW10, GDI2, GNPTAB, GNPTG, GPATCH8, GUCY2D, HAPSTR1, HRK, IFITM1, IFITM2, IFITM3, IGSF11, INTS12, INTS6, ITFG2, KBTBD6, LUC7L2, LYSET, MBTPS2, MPLKIP, MTMR9, MYH13, NAGPA, NPC1, PA2G4, PDIA6, PEX10, PIK3C3, PIP4P1, PKHD1L1, PLN, PTCH1, PTX3, RAB7A, RAD54L2, RFX7, RFXAP, RMC1, RNF7, RNH1, SARNP, SCAF4, SCAP, SEC63, SELENOI, SLC12A9, SLC30A1, SLC33A1, SLC35B2, SLC39A1, SMARCA4, SMCHD1, SNX27, STRADA, TBC1D7, THAP7, TLNRD1, TMEM106B, TMEM11, TMEM39A, TMEM41B, TP53, URAD, VAC14, VPS35, WDR35, WDR81, WDR91, XRN1

Column: 13073_2022_1013_MOESM5_ESM.xlsx-3_OC43_VERO_RES_1st_FDR_0_25-id; 13073_2022_1013_MOESM5_ESM.xlsx-6_Compare_OC43_RES-OC43_VERO_RES_1st_FDR_0_25; 13073_2022_1013_MOESM5_ESM.xlsx-6_Compare_OC43_RES-OC43_VERO_RES_AVG_1st_and_2nd
Caption: (MOI) 0.01. We observed ~ 60% visible cytopathic effect (CPE) for SARS-CoV-2 and ~ 8**5**  Additional file 5. VERO E6 OC43 study analysis
Genes (11): B4GALT7, C3orf80, CDK4, CLMB, EXT1, PLN, PTH2, RAB25, SLC35B2, SYS1, TMEM41B

Column: 13073_2022_1013_MOESM5_ESM.xlsx-5_OC43_VERO_RES_2nd_FDR_0_25-id; 13073_2022_1013_MOESM5_ESM.xlsx-6_Compare_OC43_RES-OC43_VERO_RES_2nd_FDR_0_25
Caption: (MOI) 0.01. We observed ~ 60% visible cytopathic effect (CPE) for SARS-CoV-2 and ~ 8**5**  Additional file 5. VERO E6 OC43 study analysis
Genes (14): B4GALT7, C3orf80, C8orf34, CDK4, CLMB, EXT1, PLN, PTH2, RAB25, SLC35B2, SYS1, TMEM41B, USP27X, ZFTA

Column: 13073_2022_1013_MOESM7_ESM.xlsx-4_HEKSARS_MOI_0_3_FDR_0_25-id
Caption: heat maps in Fig. 3G. The full data set is available in Additional file **7**  Additional file 7. HEK293T-Ace2 SARS-CoV-2 CRISPR Study 2 analysis
Genes (38): ACE2, ACSL3, ARPC5L, CCZ1, CCZ1B, CDH2, CHD8, CLTC, CSTF2, CTBP2, CTSL, DERL1, F8A1, GATC, GDI2, GNPTAB, GNPTG, KCNA5, LUC7L2, LYSET, MED13, MTMR9, PEX10, PTCH1, RAB7A, RMC1, RNH1, SDR42E1, SELENOI, SLC12A9, SLC39A1, SNX27, STRADA, SYT11, TBC1D23, VPS35, WDR81, WDR91

Column: 13073_2022_1013_MOESM7_ESM.xlsx-5_HEKSARSReinfectMOI_0_03FDR-id
Caption: heat maps in Fig. 3G. The full data set is available in Additional file **7**  Additional file 7. HEK293T-Ace2 SARS-CoV-2 CRISPR Study 2 analysis
Genes (61): ACE2, ANKRD16, BECN1, CCDC71L, CCZ1, CCZ1B, CDH2, CERS2, CIZ1, CLTC, CTBP2, CTNNA1, CTNS, CTSL, F8A1, GDI2, GNPTAB, GNPTG, GOLT1B, IFI44, LHFPL1, LUC7L2, LYSET, MON1B, MTMR9, MYOZ1, MYRF, NDE1, NPC1, PEX1, PEX10, PFKFB3, PSMA2, PTCH1, PTEN, QRICH1, RAB1A, RAB7A, RMC1, RNH1, SCYL1, SEC23IP, SELENOI, SLC12A9, SLC39A1, SNX27, SNX30, SNX4, SPRING1, STRADA, TBC1D20, TMED10, TNR, TRIP4, UBE2G2, UVRAG, VAC14, VPS35, WDR81, WDR91, ZCCHC14

Column: 13073_2022_1013_MOESM7_ESM.xlsx-12_String_Complex-Unnamed_4
Caption: heat maps in Fig. 3G. The full data set is available in Additional file **7**  Additional file 7. HEK293T-Ace2 SARS-CoV-2 CRISPR Study 2 analysis
Genes (13): CCZ1, CCZ1B, CLTC, CTSL, GDI2, GNPTAB, GNPTG, RAB7A, RMC1, SNX27, VPS35, WDR81, WDR91

Column: 13073_2022_1013_MOESM7_ESM.xlsx-14_HEK_ko2_rra_2ndSENFDR_0_25-id
Caption: heat maps in Fig. 3G. The full data set is available in Additional file **7**  Additional file 7. HEK293T-Ace2 SARS-CoV-2 CRISPR Study 2 analysis
Genes (6): CTSK, EP300, INTS6, NLGN3, RBM33, STARD3

Column: 13073_2022_1013_MOESM4_ESM.xlsx-12wei_vero_v2_d2_5e6_highMOIFDR-wei_vero_v2_d2_5e6_highMOIFDR; 13073_2022_1013_MOESM4_ESM.xlsx-21_Wei_Resistant_Comparisons-wei_vero_v2_d2_5e6_highMOIFDR
Caption: we performed genome-wide loss of function CRISPR screens for pathogenic SARS-CoV-2 and common cold-causing OC**4**  Additional file 4. VERO E6 SARS-CoV-2 study analysis
Genes (26): ACE2, ALDOA, ARID1A, BOP1, CTSL, DPF2, DYRK1A, ELOA, FOXI2, JMJD6, KDM6A, KEAP1, LDB1, PCBD1, PELO, PGM1, PHIP, RAD54L2, SERTAD4, SMAD4, SMARCA4, TMX3, TP53, TRAF3, UBXN7, USP5

Column: 13073_2022_1013_MOESM4_ESM.xlsx-14wei_verov2_d5_2_5e6HIGHMOIFDR-wei_vero_v2_d5_2_5e6_LowMOIFDR; 13073_2022_1013_MOESM4_ESM.xlsx-21_Wei_Resistant_Comparisons-wei_vero_v2_d5_2_5e6_highMOIFDR
Caption: we performed genome-wide loss of function CRISPR screens for pathogenic SARS-CoV-2 and common cold-causing OC**4**  Additional file 4. VERO E6 SARS-CoV-2 study analysis
Genes (15): ACE2, BRCC3, DPF2, DYRK1A, HARS1, KANSL1, KDM6A, RBM25, SH3YL1, SIK1, SMAD4, SMARCA4, THOC1, UBA1, ZRSR2

Column: 13073_2022_1013_MOESM4_ESM.xlsx-16wei_verov2_d5_2_5e6_lowMOIFDR-wei_vero_v2_d5_2_5e6_lowMOIFDR; 13073_2022_1013_MOESM4_ESM.xlsx-21_Wei_Resistant_Comparisons-wei_vero_v2_d5_2_5e6_lowMOIFDR
Caption: we performed genome-wide loss of function CRISPR screens for pathogenic SARS-CoV-2 and common cold-causing OC**4**  Additional file 4. VERO E6 SARS-CoV-2 study analysis
Genes (12): ACE2, CREBBP, DDOST, DPH3, DYRK1A, KDM6A, KMT2D, NAA40, SERTAD4, SMARCA4, SPIRE1, TMX3

Column: 13073_2022_1013_MOESM4_ESM.xlsx-18wei_vero_v2_d5_5e6_highMOIFDR-wei_vero_v2_d5_5e6_highMOIFDR; 13073_2022_1013_MOESM4_ESM.xlsx-21_Wei_Resistant_Comparisons-wei_vero_v2_d5_5e6_highMOIFDR
Caption: we performed genome-wide loss of function CRISPR screens for pathogenic SARS-CoV-2 and common cold-causing OC**4**  Additional file 4. VERO E6 SARS-CoV-2 study analysis
Genes (24): ACE2, ACVR1B, ARID1A, BUB3, CAPN9, CENPK, DPF2, DYRK1A, INTS9, JMJD6, KDM6A, KMT2D, LDB1, PHIP, POLA2, S100A11, SIK1, SMARCA4, TBC1D9B, TCAP, TP53, TRAF3, UBXN7, ZNF628

Column: 13073_2022_1013_MOESM4_ESM.xlsx-20wei_verov2_d10_5e6_highMOIFDR-wei_vero_v2_d10_5e6_highMOIFDR; 13073_2022_1013_MOESM4_ESM.xlsx-21_Wei_Resistant_Comparisons-wei_vero_v2_d10_5e6_highMOIFDR
Caption: we performed genome-wide loss of function CRISPR screens for pathogenic SARS-CoV-2 and common cold-causing OC**4**  Additional file 4. VERO E6 SARS-CoV-2 study analysis
Genes (22): ACE2, ARID1A, CHST4, CTSL, DPF2, DYRK1A, FBXL13, FOXI2, GPATCH8, KDM6A, KMT2D, LDB1, RAD54L2, SERTAD4, SMARCA4, TCP1, TP53, TRAF3, UBXN7, WRAP73, YARS1, ZGPAT

Column: 13073_2022_1013_MOESM4_ESM.xlsx-21_Wei_Resistant_Comparisons-Unnamed_35; 13073_2022_1013_MOESM4_ESM.xlsx-22_Wei_2_or_more_Resistant-2_or_more; 13073_2022_1013_MOESM4_ESM.xlsx-23WeivsGrodzki_Compar_Resistant-Wei_Study_2_or_More
Caption: we performed genome-wide loss of function CRISPR screens for pathogenic SARS-CoV-2 and common cold-causing OC**4**  Additional file 4. VERO E6 SARS-CoV-2 study analysis
Genes (20): ACE2, ARID1A, CTSL, DPF2, DYRK1A, FOXI2, JMJD6, KDM6A, KMT2D, LDB1, PHIP, RAD54L2, SERTAD4, SIK1, SMAD4, SMARCA4, TMX3, TP53, TRAF3, UBXN7

Column: 13073_2022_1013_MOESM4_ESM.xlsx-22_Wei_2_or_more_Resistant-wei_vero_v2_d2_5e6_highMOIFDR
Caption: we performed genome-wide loss of function CRISPR screens for pathogenic SARS-CoV-2 and common cold-causing OC**4**  Additional file 4. VERO E6 SARS-CoV-2 study analysis
Genes (18): ACE2, ARID1A, CTSL, DPF2, DYRK1A, FOXI2, JMJD6, KDM6A, LDB1, PHIP, RAD54L2, SERTAD4, SMAD4, SMARCA4, TMX3, TP53, TRAF3, UBXN7

Column: 13073_2022_1013_MOESM4_ESM.xlsx-22_Wei_2_or_more_Resistant-wei_vero_v2_d5_2_5e6_highMOIFDR
Caption: we performed genome-wide loss of function CRISPR screens for pathogenic SARS-CoV-2 and common cold-causing OC**4**  Additional file 4. VERO E6 SARS-CoV-2 study analysis
Genes (12): ACE2, ARID1A, DPF2, DYRK1A, FOXI2, KDM6A, LDB1, PHIP, SIK1, SMAD4, SMARCA4, TRAF3

Column: 13073_2022_1013_MOESM4_ESM.xlsx-22_Wei_2_or_more_Resistant-wei_vero_v2_d5_2_5e6_lowMOIFDR
Caption: we performed genome-wide loss of function CRISPR screens for pathogenic SARS-CoV-2 and common cold-causing OC**4**  Additional file 4. VERO E6 SARS-CoV-2 study analysis
Genes (14): ACE2, ARID1A, CTSL, DPF2, DYRK1A, FOXI2, JMJD6, KDM6A, KMT2D, RAD54L2, SERTAD4, SMARCA4, TMX3, TP53

Column: 13073_2022_1013_MOESM4_ESM.xlsx-22_Wei_2_or_more_Resistant-wei_vero_v2_d5_5e6_highMOIFDR
Caption: we performed genome-wide loss of function CRISPR screens for pathogenic SARS-CoV-2 and common cold-causing OC**4**  Additional file 4. VERO E6 SARS-CoV-2 study analysis
Genes (15): ACE2, ARID1A, DPF2, DYRK1A, FOXI2, JMJD6, KDM6A, KMT2D, LDB1, PHIP, SIK1, SMARCA4, TP53, TRAF3, UBXN7

Column: 13073_2022_1013_MOESM4_ESM.xlsx-22_Wei_2_or_more_Resistant-wei_vero_v2_d10_5e6_highMOIFDR
Caption: we performed genome-wide loss of function CRISPR screens for pathogenic SARS-CoV-2 and common cold-causing OC**4**  Additional file 4. VERO E6 SARS-CoV-2 study analysis
Genes (17): ACE2, ARID1A, CTSL, DPF2, DYRK1A, FOXI2, KDM6A, KMT2D, LDB1, PHIP, RAD54L2, SERTAD4, SMARCA4, TMX3, TP53, TRAF3, UBXN7

Column: 13073_2022_1013_MOESM4_ESM.xlsx-23WeivsGrodzki_Compar_Resistant-Common; 13073_2022_1013_MOESM4_ESM.xlsx-24Grodzki_and_Wei_Common_Resist-Wei_2_or_more; 13073_2022_1013_MOESM4_ESM.xlsx-24Grodzki_and_Wei_Common_Resist-wei_vero_v2_d2_5e6_highMOIFDR; 13073_2022_1013_MOESM4_ESM.xlsx-24Grodzki_and_Wei_Common_Resist-wei_vero_v2_d5_2_5e6_lowMOIFDR; 13073_2022_1013_MOESM4_ESM.xlsx-24Grodzki_and_Wei_Common_Resist-wei_vero_v2_d10_5e6_highMOIFDR
Caption: we performed genome-wide loss of function CRISPR screens for pathogenic SARS-CoV-2 and common cold-causing OC**4**  Additional file 4. VERO E6 SARS-CoV-2 study analysis
Genes (6): ACE2, DPF2, DYRK1A, RAD54L2, SMARCA4, TP53

Column: 13073_2022_1013_MOESM4_ESM.xlsx-23WeivsGrodzki_Compar_Resistant-Wei_Unique
Caption: we performed genome-wide loss of function CRISPR screens for pathogenic SARS-CoV-2 and common cold-causing OC**4**  Additional file 4. VERO E6 SARS-CoV-2 study analysis
Genes (14): ARID1A, CTSL, FOXI2, JMJD6, KDM6A, KMT2D, LDB1, PHIP, SERTAD4, SIK1, SMAD4, TMX3, TRAF3, UBXN7

Column: 13073_2022_1013_MOESM4_ESM.xlsx-24Grodzki_and_Wei_Common_Resist-wei_vero_v2_d5_5e6_highMOIFDR
Caption: we performed genome-wide loss of function CRISPR screens for pathogenic SARS-CoV-2 and common cold-causing OC**4**  Additional file 4. VERO E6 SARS-CoV-2 study analysis
Genes (5): ACE2, DPF2, DYRK1A, SMARCA4, TP53

Column: 13073_2022_1013_MOESM10_ESM.xlsx-3_DaniloskiMoi_0_01ResFDR_0_25-id; 13073_2022_1013_MOESM10_ESM.xlsx-6_Daniloski_ComparisonFDR_0_25-Daniloski_Moi0_01_Resistant; 13073_2022_1013_MOESM10_ESM.xlsx-20_Comparison_of_all-Unnamed_39
Caption: of our studies, similar SARS-CoV-2 screens in human Huh-7.5 [11, 12, 15] and A549 [**10**]  Additional file 10. Reanalysis of published human CRISPR screen data sets
Genes (34): ACE2, ACTR2, ACTR3, ARPC4, ATP6AP1, ATP6AP2, ATP6V0B, ATP6V0C, ATP6V0D1, ATP6V1A, ATP6V1B2, ATP6V1C1, ATP6V1E1, ATP6V1G1, ATP6V1H, CCDC22, CNOT4, COMMD2, COMMD3, CTSL, FBXO33, MDFI, NPC1, PGBDF, PIK3C3, POC1A, RAB7A, RNASEK, SNX27, SPEN, VMA12, VPS29, VPS35, WASHC4

Column: 13073_2022_1013_MOESM10_ESM.xlsx-5_Daniloski_moi0_3_ResFDR_0_25-id; 13073_2022_1013_MOESM10_ESM.xlsx-6_Daniloski_ComparisonFDR_0_25-daniloski_moi0_3_rra_gene_summa; 13073_2022_1013_MOESM10_ESM.xlsx-20_Comparison_of_all-Unnamed_44
Caption: of our studies, similar SARS-CoV-2 screens in human Huh-7.5 [11, 12, 15] and A549 [**10**]  Additional file 10. Reanalysis of published human CRISPR screen data sets
Genes (36): ACE2, ACTR2, ACTR3, ARPC4, ATP6AP1, ATP6AP2, ATP6V0B, ATP6V0C, ATP6V0D1, ATP6V1B2, ATP6V1C1, ATP6V1G1, ATP6V1H, CCDC22, CCDC93, CCNH, CCZ1B, COMMD2, COMMD3, CTSL, DNM2, IFTAP, PCDH17, PODN, RAB7A, SNX27, SPEN, TFEC, TMEM117, USP33, UVRAG, VPS26A, VPS29, VPS35, WASHC4, WDR91

Column: 13073_2022_1013_MOESM10_ESM.xlsx-6_Daniloski_ComparisonFDR_0_25-Daniloski_Resistant_Common_FDR_0_25
Caption: of our studies, similar SARS-CoV-2 screens in human Huh-7.5 [11, 12, 15] and A549 [**10**]  Additional file 10. Reanalysis of published human CRISPR screen data sets
Genes (23): ACE2, ACTR2, ACTR3, ARPC4, ATP6AP1, ATP6AP2, ATP6V0B, ATP6V0C, ATP6V0D1, ATP6V1B2, ATP6V1C1, ATP6V1G1, ATP6V1H, CCDC22, COMMD2, COMMD3, CTSL, RAB7A, SNX27, SPEN, VPS29, VPS35, WASHC4

Column: 13073_2022_1013_MOESM10_ESM.xlsx-8_Schneider_33deg_Res_FDR_0_25-id
Caption: of our studies, similar SARS-CoV-2 screens in human Huh-7.5 [11, 12, 15] and A549 [**10**]  Additional file 10. Reanalysis of published human CRISPR screen data sets
Genes (548): AASDHPPT, ABHD17A, ACO2, ACTB, ACTR5, ADAT3, ALG1, ALG13, ALG5, ALG6, AP2M1, APC, ARF1, ARGLU1, ARID3A, ARMC5, ASB16, ATL2, ATM, ATP2A2, ATP5F1C, ATP5F1D, ATP5PB, ATP6V1A, ATP6V1G1, B3GALT6, B3GAT3, B4GALT7, BABAM2, BCL2L13, BMPR1A, BORCS8, BRAT1, BRF1, BRPF1, BTAF1, BTF3, C1D, C1QTNF6, CAPRIN1, CARM1, CARNMT1, CASC3, CBLL1, CCAR1, CCDC117, CCDC57, CCN5, CCNQ, CCP110, CCT8L2, CCZ1B, CDIPT, CDX2, CENPO, CENPW, CEP120, CFAP20, CFAP410, CHKA, CHTF18, CHTF8, CHTOP, CIAO1, CIMAP1B, CKS1B, CLASRP, CLEC16A, CLTCL1, CMPK1, CMTR1, CNOT10, COA7, COASY, COG2, COG3, COG4, COG7, COG8, COPE, COX15, COX20, COX5A, CPSF1, CREBBP, CRKL, CSK, CSNK1A1, CSNK2B, CTCF, CTDNEP1, CTDP1, CTDSPL2, CTSL, CUL2, CYBRD1, CYP2D6, DAAM1, DARS2, DBNDD1, DCAF7, DCPS, DDA1, DDOST, DDX1, DDX42, DDX51, DDX59, DDX6, DEFB132, DEGS1, DGCR2, DGCR6, DGCR8, DHPS, DHRSX, DHX29, DHX33, DHX36, DICER1, DKC1, DNAJC13, DNAJC25, DNAJC8, DNLZ, DNM2, DNTTIP2, DOHH, DOLK, DOLPP1, DPF2, DPH3, DPH5, DPH6, DPP8, DRAP1, DTYMK, EAF1, EARS2, EEF2, EFCAB7, EGLN1, EIF3B, EIF3F, EIF3I, EIF3M, EIF4A1, EIF4E2, EIF5A, EIPR1, ELAC2, ENY2, EP300, ERAL1, EWSR1, EXOC1, EXOC2, EXOC4, EXT1, EXT2, EXTL3, FAM204A, FARS2, FBXW11, FDFT1, FDPS, FDXR, FEN1, FIG4, FIP1L1, FNBP4, FNTA, FNTB, FOXRED1, FTO, FXN, FZR1, GAB4, GALE, GANAB, GAPDH, GATAD2A, GATC, GBP7, GDI2, GEMIN4, GEMIN8, GFER, GFPT1, GGA1, GIGYF2, GIPC1, GLCE, GLMN, GLRX3, GLRX5, GMPPB, GMPS, GNG5, GOLGA6D, GOLGA6L4, GPAA1, GPHRA, GPHRB, GTF2A2, GTF3C1, GTF3C2, GTF3C3, GTF3C4, GTF3C5, GTF3C6, GUK1, H4C15, HDAC3, HEMK2, HERC1, HIBCH, HIRA, HMG20A, HMGB1, HMGCR, HMGCS1, HNF1B, HNF4A, HS2ST1, HSCB, HSF1, HSP90B1, HTRA2, HUS1, HUWE1, IDO2, IL17RA, INO80C, INTS1, INTS14, INTS15, JAGN1, JMJD6, JTB, KATNA1, KATNB1, KCNJ10, KDM8, KIAA1671, KIF4A, KLF16, KLF5, KLHDC4, KLHL22, KNTC1, KTI12, LCMT1, LDHA, LDLR, LGALS1, LHFPL7, LIN28B, LONP1, LSM11, LSM6, LUC7L2, LYSET, MAK16, MAT2A, MBTPS1, MBTPS2, MCAT, MECR, MED10, MED12, MED15, MED16, MED21, MED22, MED23, MED24, MED4, METAP2, METTL14, METTL17, MFN2, MFSD12, MGAT1, MIPEP, MKRN2, MMGT1, MMS19, MON2, MPND, MRE11, MRGPRF, MRPL36, MRPS16, MSTO1, MTCH2, MTF1, MTG1, MUC1, MVD, MVK, NCAPD3, NCBP2, NCOA4, NDST1, NDUFS5, NEK1, NELFCD, NEO1, NFRKB, NKTR, NME6, NPAS4, NPC2, NR2C2AP, NRBP1, NSMCE1, NSMCE2, NSMCE3, NSMCE4A, OR11H1, OR2T10, OSTC, OXSM, PACC1, PARP1, PARS2, PAXIP1, PCBP2, PCP2, PCYT1A, PCYT2, PDAP1, PDCD5, PDHB, PDS5A, PDS5B, PFDN2, PGD, PGGT1B, PGM3, PIGQ, PIGS, PIK3C3, PIKFYVE, PIWIL3, PMVK, POLE3, POLE4, POLG2, POLR1D, POLR3D, POLR3K, POLRMT, POP1, POP7, POT1, PPA2, PPIH, PPP1R8, PPP2CA, PPP2R2A, PPP4C, PPP4R2, PPP4R3A, PPP6C, PRORP, PRPF39, PSMD4, PTAR1, PTGES3, PTK2, PTPA, PTPMT1, PWP1, PXN, PYROXD1, QRICH1, QRSL1, RAB1B, RAB2A, RAB35, RAB5C, RAB6A, RABL2B, RAD50, RAD51, RAD9A, RANBP1, RARS1, RASL10A, RBM5, RCL1, REXO2, RFPL1, RFT1, RGP1, RHEB, RIC1, RICTOR, RIMBP3, RMI1, RNF126, RNF215, RNH1, RPE, RPL15, RPL28, RPLP0, RPP14, RPP21, RPP25, RPS15A, RPUSD4, RSL1D1, RTCB, SAE1, SAFB, SAR1A, SARS2, SCAP, SCO1, SCO2, SELENOI, SEPHS1, SERP1, SEZ6, SGF29, SIAH1, SLC25A1, SLC25A18, SLC30A1, SLC33A1, SLC35A2, SLC35B2, SLC39A9, SMARCAL1, SMARCB1, SMG8, SMG9, SNRNP40, SNRPE, SNUPN, SOD2, SPOUT1, SQLE, SREBF2, SRPK1, SRSF5, SSB, STIP1, STK35, STT3A, SUPT7L, SUPV3L1, SURF6, TAB1, TACC3, TADA1, TAF1B, TAF2, TAF5L, TAF6L, TAMM41, TBCC, TCP1, TEDC1, TEFM, TELO2, TFAM, TGFBR1, TGIF1, THAP11, THG1L, TKT, TM2D3, TM9SF3, TMED10, TMED2, TMEM106B, TMEM121B, TMEM41B, TOE1, TOM1, TOMM20, TOMM70, TOP3A, TPI1, TRABD, TRAPPC13, TRIM28, TRIM32, TRIT1, TRMT5, TRMT6, TRMT61A, TSLIG1, TTC14, TTC4, TTC7A, TUBE1, TUBGCP6, TUFM, TXN2, UBE3D, UFM1, UFSP2, UGP2, UHRF1, UNC50, UPK3BL1, UROD, USO1, VAC14, VAPA, VHL, VMP1, VPS11, VPS33A, VPS35, VPS39, VPS53, VRK1, WARS2, WDR18, WDR26, WDR73, WDR81, WRAP53, XPO5, XRCC1, XRCC3, XRCC5, XYLT2, YARS2, YBEY, YRDC, ZBTB17, ZBTB7A, ZBTB7B, ZCCHC4, ZFC3H1, ZFX, ZNF207, ZNF592, ZNF76, ZNF773, ZPR1
